Paper: PMC12466886
Source: Rummagene, which extracts columns of genes from supplementary tables. Genes are given as human symbols even where the study used another organism, and not in the table's order.

Column: animals-15-02689.nxml-Table_5-Name
Genes (18): ACLY, ACSM1, AGPAT2, BDH1, FABP4, FASN, GLYAT, GPAM, GPD1, IDH1, LRRC39, MGST1, PCK1, PCK2, PPARG, RPL12, SLC16A11, TKT

Column: animals-15-02689.nxml-Table_6-Name
Genes (13): ACSM1, AGPAT2, FABP4, FASN, GLYAT, GPAM, PCK1, PCK2, PPARG, RPL12, SLC16A11, TKT, UCP1

Column: animals-15-02689.nxml-Table_7-Name
Genes (9): ACSM1, AGPAT2, BDH1, FABP4, FASN, GPD1, PCK2, RPL12, UCP1

Column: animals-15-02689.nxml-Table_8-Name
Genes (11): ACSM1, AGPAT2, FABP4, FASN, GLYAT, GPAM, MGST1, PCK1, PCK2, PPARG, TKT

Column: animals-15-02689.nxml-Table_9-Name
Genes (5): ACSM1, FABP4, PCK1, PCK2, UCP1
